Source: Rummagene, which extracts columns of genes from supplementary tables. Genes are given as human symbols even where the study used another organism, and not in the table's order.

Genes (7): CCND1, CDK1, HNRNPAB, ACTB, CDK6, TFF1, SP1
Column: ijbsv22p1520s1.pdf-3-Antibody

Paper: PMC12839121
